Paper: PMC10100501
Gene lists read by software from the paper's tables and supplementary files (Rummagene). Names were converted to human gene symbols, whatever the organism studied; row order is not kept.

Column: Table_1.docx-0-
Caption: Click here for additional data file
Genes (11): ADCYAP1, ATP8B4, CMA1, CPA3, DNAJA1, HSP90AA1, HSPH1, IL18R1, KIF13B, P4HB, TSC22D3

Column: Table_1.docx-0-1
Caption: Click here for additional data file
Genes (9): AHNAK2, CD69, DDX3Y, NMI, RPS14, RPS4Y1, SCIN, SLC25A4, USP9Y
